Paper: PMC5663522 (part 1 of 2)
Source: Rummagene, which extracts columns of genes from supplementary tables. Genes are given as human symbols even where the study used another organism, and not in the table's order.

Column: oncotarget-08-83370-s006.xlsx-Sheet1-Unnamed_3
Caption: fusion transcripts were identified each of which was detected in one PanIN sample (see **Supplementary Table S5**)
Genes (16): ABHD13, ACAD11, ANAPC13, BRD10, CRYZ, ILRUN, LAMB3, LNX1, LSAMP, MED13, NAA25, PLAGL2, PPP2R1B, TAF12, TJP1, VSIG2

Column: oncotarget-08-83370-s006.xlsx-Sheet1-Unnamed_10
Caption: fusion transcripts were identified each of which was detected in one PanIN sample (see **Supplementary Table S5**)
Genes (16): CD55, CEP63, DHCR24, DNM2, FDFT1, HINT1, KMT2C, LARGE1, LIG4, MLLT10, NECAP2, RPRD2, SAR1A, SLC4A4, STK39, TPX2

Column: oncotarget-08-83370-s003.xlsx-PanIN-1_vs_NormalDuct-Unnamed_1
Caption: Tables. Supplementary Table S1 lists the total counts per million (TPM) for each transcript. **Supplementary Table S2**
Genes (523): ABAT, ABCB1, ABHD11, ACLY, ACSS3, ADARB2, ADCY5, ADCY9, ADH1A, AEN, AGPAT4, AGT, AKAP6, AKAP7, AKR1A1, AKR1C4, ALDH1A2, ALG3, AMBP, AMY2A, AMY2B, ANGPT1, ANKRD44, ANXA10, ANXA9, AOAH, AOX1, APCDD1, APOH, AQP1, AR, ARG2, ARL14, ASCC1, ASPA, ASRGL1, ASS1, ATF4, ATP10A, ATP2B1, BAAT, BAIAP2, BAMBI, BBOX1, BCAS1, BCL11B, BCL2, BCL2L14, BCO2, BDKRB2, BEX4, BEX5, BICC1, BIN1, BMPR1B, BNIP3, BTBD6, C1QTNF5, C1orf162, C1orf198, C8orf58, CACNA1H, CACNG4, CADM1, CALN1, CASP9, CBLN2, CBR1, CCDC14, CCDC141, CCL3L1, CCL3L3, CCL4, CCL4L1, CCL4L2, CCNG1, CCNH, CCNL1, CD300A, CD9, CDK20, CDKL1, CDKN1C, CEL, CELA2A, CELA2B, CELA3A, CELA3B, CELSR2, CEP128, CES1, CFAP70, CFL1, CHAF1B, CHKA, CHST4, CKB, CKMT1A, CLDN3, CLDN4, CLDN9, CLIC5, CLPS, CLTB, CLTRN, CNGA1, CNR1, CNTFR, CNTN4, CNTNAP3, COL18A1, CPA1, CPA2, CPB1, CPLANE1, CPSF7, CREB5, CRIP2, CRISP2, CRMP1, CRY1, CRY2, CRYL1, CSNK1D, CST3, CTNND2, CTRB1, CTRB2, CTRC, CTRL, CXCL8, CYP2C8, CYP2S1, CYP39A1, CYS1, DAB2, DBP, DCDC1, DENND11, DENND5A, DEPDC7, DLG2, DNAAF19, DNHD1, DOK5, DOT1L, DPYS, DRC11, DSCAML1, DTNA, DUSP2, DUSP4, DUSP5, DYRK3, EEPD1, EFCAB11, EFEMP1, EFHD2, EGFR, EHD4, ELOVL5, EPB41L4A, EVC, EVC2, F3, FAM131A, FCGRT, FGD3, FGD5, FGF19, FGFR1, FGGY, FHDC1, FLRT2, FOLR1, FOS, FOXA1, FOXP2, FRMD3, FRMD8, FXYD2, FXYD3, FXYD4, GABARAPL1, GABRA5, GABRB1, GALNT18, GALNT4, GALNT6, GAMT, GATA4, GEM, GEMIN6, GFUS, GHRL, GK, GLI3, GLIPR1L2, GLIS2, GLS, GMEB2, GNMT, GPC1, GPR3, GPSM1, GRAMD2B, GRB10, GRB14, GRM8, GUCA2A, GUCA2B, HABP4, HBB, HCST, HES4, HHEX, HK1, HOGA1, HS6ST1, HSPA4L, HYDIN, HYI, ID4, IDH1, IFI27, IFRD1, IFT81, IGFALS, IL18, IL1R2, IL1RAP, IL36R, ILF3, INPP1, INTS6, ITGB1, ITPKC, JMJD6, JOSD1, KCNB1, KCNE3, KCNJ16, KCNK7, KCNMA1, KCTD1, KCTD14, KCTD16, KDM4A, KIAA0319, KLC2, KLF10, KLHL3, KLHL41, KLHL5, KRT4, KRT80, LAMA5, LAMTOR2, LCAT, LGALS3BP, LGALS9, LGMN, LIMA1, LIN7A, LONRF1, LOXL4, LPAR5, LPCAT4, LPIN1, LRFN5, LRRC36, LRRC66, LRRC7, LRRC70, LRRIQ1, LRRTM2, LSMEM2, MAFK, MAP2K3, MBIP, MBOAT4, MC1R, MDK, MECOM, MEGF6, MFRP, MLF1, MPG, MPP1, MPP3, MPP7, MSH6, MTMR12, MTUS2, MUC15, MXD4, MYH3, MYO18A, MYOM2, NAB2, NAGPA, NCEH1, NCS1, NDNF, NFIL3, NFKBIA, NLRP3, NOSTRIN, NQO1, NR1H4, NR2F6, NR4A1, NRCAM, NRG1, NRP1, NUP160, OLFM1, OR51B5, OSBPL7, PADI2, PAH, PAK5, PAM, PCCB, PDE3A, PDE9A, PDP1, PDZK1, PEG10, PEX11G, PHACTR3, PHLDA2, PHYHIPL, PI4K2A, PIK3IP1, PIP5K1A, PIP5KL1, PKNOX1, PLA2G10, PLA2G1B, PLAC8, PLAUR, PMAIP1, PNLIP, PNLIPRP1, PNLIPRP2, POU6F2, PPARG, PPFIA1, PPFIA2, PPIF, PPP1R15A, PPP1R15B, PPP2R2B, PPP2R2D, PRICKLE1, PRSS1, PRSS50, PSCA, PSD3, PSPH, PSRC1, PYCR1, PYGM, RAB27B, RAB37, RAB3IP, RABGEF1, RALGDS, RALYL, RAPGEF6, RARRES1, RARRES2, RBP1, RCE1, REC8, RELN, REP15, RGS2, RHEX, RHOBTB1, RIC8B, RNF19A, RNF212, RNF32, RNPC3, RPS6KA5, RRAGD, RUNDC3B, RUNX1, RWDD2B, SCD5, SCG5, SCGB1A1, SCGB3A1, SEMA3B, SEMA3E, SEMA5A, SEMA6A, SERPINA6, SERPINB11, SERTAD1, SETBP1, SFPQ, SFSWAP, SGCE, SH3BGRL3, SH3TC2, SHISA9, SIK3, SIM1, SLC12A4, SLC12A7, SLC17A4, SLC22A17, SLC22A5, SLC25A29, SLC25A44, SLC2A2, SLC39A11, SLC7A1, SLC7A7, SLCO3A1, SLCO4C1, SNRK, SNRPN, SNURF, SOX6, SPECC1, SPECC1L, SPEN, SPNS2, SPRR2A, SPRR3, SPTSSA, SRGAP3, ST3GAL5, STEAP1, STEAP3, STEAP4, STK17A, STK32B, STX3, STXBP3, SUGCT, SULT1C4, SULT2B1, SYCN, SYCP2, SYNE1, SYNGR1, SYT8, TDRP, TEAD1, TENT4A, TENT5A, TESC, TFPI2, TGM1, THOC6, THRB, TIGD3, TIMP1, TIPARP, TLCD5, TLE2, TMEM107, TMEM154, TMEM86B, TMPRSS4, TNFRSF12A, TNFRSF19, TNNC1, TNNI2, TOB2, TP53BP2, TP53I11, TREX1, TRIB1, TRIB3, TRIM2, TRNP1, TRO, TRPV1, TRPV6, TSKU, TSPAN18, TSPYL2, TTR, TUBB6, TXK, TXNIP, UBC, UNC13C, USP2, USP36, USP37, VASN, VEGFA, VEPH1, VGLL1, VSIG1, VTN, WASHC2A, WASHC3, WDR6, WDR81, WFS1, WIPI1, WNK2, WNK3, WNT7B, WTIP, WWC1, XK, ZBTB21, ZBTB38, ZFTA, ZNF135, ZNF208, ZNF335, ZNF385B, ZNF704

Column: oncotarget-08-83370.nxml--Gene_name
Caption: VGLL1AKAP7GUCA2ALIN7AGABRA5MTUS2CALN1CCDC141CNR1LRRC7SLCO4C1DOK5POU6F2ALDH1A2TMEM27STEAP4MTUS2-AS1DTNAC3orf45APOH
Genes (20): AKAP7, CADM1, CALN1, CCDC141, CNR1, DTNA, GABRA5, GUCA2A, LIN7A, LRRC7, LSMEM2, LYPD6B, MTUS2, NOSTRIN, NRP1, SLC2A2, SLCO4C1, SOX6, STEAP4, VGLL1

Column: oncotarget-08-83370.nxml--B
Caption: VGLL1AKAP7GUCA2ALIN7AGABRA5MTUS2CALN1CCDC141CNR1LRRC7SLCO4C1DOK5POU6F2ALDH1A2TMEM27STEAP4MTUS2-AS1DTNAC3orf45APOH
Genes (17): C4BPB, CCNG2, CDHR2, COTL1, DEPP1, DLEU7, FAM162A, H2AC13, H2AC18, LGR4, PGM2L1, PI3, REXO2, RRM2, SDR16C5, SFT2D2, SRD5A1

Column: oncotarget-08-83370.nxml--D
Caption: VGLL1AKAP7GUCA2ALIN7AGABRA5MTUS2CALN1CCDC141CNR1LRRC7SLCO4C1DOK5POU6F2ALDH1A2TMEM27STEAP4MTUS2-AS1DTNAC3orf45APOH
Genes (19): AKAP7, ALDH1A2, APOH, CALN1, CCDC141, CLTRN, CNR1, DOK5, DTNA, GABRA5, GUCA2A, LIN7A, LRRC7, LSMEM2, MTUS2, POU6F2, SLCO4C1, STEAP4, VGLL1

Column: oncotarget-08-83370-s004.xlsx-Panin-3_v_normal_Panin-3_v_all-Unnamed_1
Caption: Supplementary Table S2 lists differentially expressed genes between PanIN-1 vs. normal pancreatic duct samples. **Supplementary Table S3**
Genes (1554): AASS, ABCB1, ABHD11, ABHD17C, ABI3BP, ABTB1, ABTB2, ACD, ACLY, ACOT11, ACOT4, ACOT8, ACOX3, ACSL5, ACSS3, ACVRL1, ACY1, ADAMTS13, ADARB2, ADCY5, ADCY7, ADCY9, ADCYAP1R1, ADGRB3, ADGRG2, ADH1A, ADNP2, ADORA1, AEN, AFAP1L2, AFDN, AFF4, AGBL4, AGPAT4, AGRN, AGT, AHI1, AK7, AKAP6, AKAP7, AKAP9, AKIRIN1, AKR1C1, AKR1C2, AKR1C4, AKT1S1, ALDH1A2, ALDH3B1, ALDH8A1, ALG10, ALG3, ALKAL2, ALMS1, AMBP, AMIGO3, AMY1A, AMY2A, AMY2B, ANGPT1, ANKRD44, ANKS1B, ANKZF1, ANLN, ANXA10, ANXA8L1, ANXA9, AOAH, AOC2, AOPEP, AOX1, AP1G1, AP2A2, AP2M1, APBB1, APCDD1, APOBEC3G, APOE, APOH, AQP1, AQP12A, AQP12B, AQP3, AQP4, AQP8, AR, AREG, ARG2, ARHGAP11A, ARHGAP11B, ARHGAP44, ARHGEF17, ARHGEF18, ARHGEF2, ARID5A, ARL13B, ARL14, ARL4C, ARL5B, ARLN, ASCC1, ASPA, ASRGL1, ASTN2, ASXL3, ATAD2, ATF4, ATG101, ATIC, ATP10A, ATP2B1, ATP2C1, ATP8B4, ATXN10, ATXN1L, ATXN7, AXDND1, B3GNT5, BAAT, BACE1, BAG1, BAIAP2, BAMBI, BARD1, BBOX1, BBS1, BBS9, BCAM, BCAR1, BCAS1, BCL10, BCL2, BCL2L14, BCL3, BCL6, BCO2, BDKRB2, BEND7, BEX1, BEX2, BEX4, BEX5, BHLHE40, BICC1, BIK, BIN1, BIRC5, BKGD, BMP2, BMPR1B, BNIP3, BORA, BRAT1, BSG, BTBD6, BTG1, BTG2, BUB1B, BUD13, BUD23, C11orf91, C17orf107, C1QTNF3, C1QTNF5, C1orf162, C1orf198, C22orf23, C3orf18, C3orf62, C4BPB, C6, C8orf58, CACNA1D, CACNA1H, CACNG4, CADM1, CALN1, CAMK1D, CAMK2G, CAMTA1, CAPG, CARD11, CASP3, CASP9, CATSPER2, CBLB, CBLN2, CBR1, CCDC107, CCDC141, CCDC148, CCDC3, CCDC40, CCDC57, CCDC74A, CCHCR1, CCL28, CCL3, CCL3L1, CCL3L3, CCL4, CCL4L1, CCL4L2, CCNB1, CCNC, CCNF, CCNG2, CCNH, CCNL1, CD151, CD200, CD274, CD300A, CD3D, CD52, CD7, CD81, CDC42EP1, CDC50B, CDCA2, CDH3, CDH6, CDHR2, CDIP1, CDK20, CDK3, CDK7, CDKL1, CDKN1A, CDKN1C, CDKN3, CDR2L, CEBPB, CEL, CELA2A, CELA2B, CELA3A, CELA3B, CELF6, CELSR2, CEMIP, CENPE, CENPF, CEP112, CEP128, CEP55, CEP70, CES1, CFAP36, CFAP410, CFAP57, CFAP70, CFC1, CFH, CFL1, CFTR, CGAS, CHAC1, CHAF1B, CHCHD10, CHD1, CHD2, CHGA, CHKA, CHRNE, CHST4, CHST9, CIT, CKAP2, CKB, CKMT1A, CKMT1B, CLCF1, CLCN5, CLCN6, CLDN10, CLDN11, CLDN18, CLDN3, CLDN6, CLDN9, CLEC11A, CLEC2B, CLIC5, CLK1, CLPS, CLTB, CLTRN, CLU, CNGA1, CNNM3, CNR1, CNTFR, CNTLN, CNTN4, CNTNAP3, COBLL1, COL18A1, COL4A3, COMT, COQ10A, COQ7, COTL1, CPA1, CPA2, CPB1, CPEB2, CPEB4, CPLANE1, CPM, CPSF7, CRCT1, CREM, CRIM1, CRIP2, CRISP1, CRISP2, CRISP3, CRMP1, CRY1, CRY2, CRYL1, CSAD, CSF3R, CSK, CSNK1D, CSRNP1, CST1, CST3, CTF1, CTNND2, CTRB1, CTRB2, CTRC, CTRL, CTSE, CTSL, CTSO, CUBN, CUZD1, CXCL8, CYB5D1, CYBRD1, CYFIP2, CYP21A2, CYP27A1, CYP2C8, CYP2S1, CYP39A1, CYP4A11, CYP4V2, CYS1, CYTH3, DACT2, DAPK1, DAPP1, DCAF4, DCDC1, DCDC2, DCUN1D3, DDI1, DDIT3, DDIT4, DDX19A, DDX5, DDX60L, DEFB1, DEPDC1, DEPDC7, DEPP1, DEUP1, DGAT1, DGKA, DHFR, DIABLO, DIAPH3, DIO1, DLC1, DLEU7, DLG2, DMRTC1B, DMXL1, DNAAF19, DNAH6, DNAI7, DNAJA1, DNAJB5, DNAJC22, DNALI1, DNHD1, DNTTIP2, DOK5, DOK7, DOP1A, DOT1L, DPM2, DPP7, DPYD, DPYS, DQX1, DRC11, DRC8, DSC3, DSCAM, DSCAML1, DSEL, DSPP, DTNA, DTX4, DUSP1, DUSP2, DUSP4, DUSP5, DUSP8, DYNC2I2, DYRK1A, DYRK3, E2F7, EBF4, ECHDC2, ECM1, ECSIT, ECT2, EDARADD, EEPD1, EFCAB6, EFEMP1, EFEMP2, EFHD2, EGFR, EGR1, EIF1, EIF2AK1, EIF3C, ELF3, ELK3, ELL, ELL2, ELOVL5, EMB, EMD, EML4, ENTPD5, EP300, EPB41L4A, EPHA2, ERMARD, ERO1B, ERP27, ERRFI1, ESPL1, ESRP1, ETS2, EVC, EVC2, EVL, EWSR1, EXO1, EYA2, EZH2, F11, F3, F8, FAIM, FAM120B, FAM131A, FAM135B, FAM162A, FAM184A, FAM229B, FBXL6, FBXO11, FCGRT, FCHSD2, FER, FER1L5, FERMT2, FEZ1, FGA, FGD3, FGD5, FGF19, FGF5, FGFR1, FGFR2, FGFR3, FGGY, FHDC1, FHIT, FIGN, FKRP, FLAD1, FLCN, FLOT1, FLRT2, FOLR1, FOS, FOSB, FOXM1, FOXO3B, FOXP2, FRAS1, FRAT2, FREM2, FRMD3, FRMD8, FSCN1, FSTL3, FTL, FTSJ1, FXYD2, FXYD3, FXYD4, FZD1, G6PC1, GABARAPL1, GABRA4, GABRA5, GABRB1, GADD45B, GALNT18, GALNT4, GALNT6, GAMT, GARIN6, GAS2L3, GATA4, GATM, GC, GCG, GDA, GDF15, GEM, GEMIN6, GFPT2, GFUS, GGCT, GGT1, GHRL, GJB5, GK, GKAP1, GLI3, GLIPR1L2, GLIS2, GLIS3, GLOD5, GLS, GMEB2, GNAZ, GNB5, GNE, GNG11, GNG7, GNL1, GNMT, GPC1, GPCPD1, GPD1L, GPHN, GPI, GPR3, GPR35, GPRASP3, GPRC5A, GPRC5B, GPRC5C, GPS2, GPSM2, GRAMD2B, GRB10, GRB14, GRK5, GRM7, GRM8, GRN, GRPR, GUCA2A, GUCA2B, GUCY1A2, GYPC, H1-2, H2AC13, H2AC16, H2AC18, H3-3B, HABP4, HBB, HBEGF, HCST, HDAC3, HDAC6, HDX, HEPH, HES4, HHEX, HIF1A, HIKESHI, HIP1R, HIVEP2, HJURP, HK1, HLF, HMGCR, HMGCS1, HMGN2, HNRNPA2B1, HNRNPD, HNRNPH1, HNRNPH3, HNRNPM, HOGA1, HOMER1, HOMER2, HOOK1, HOXA3, HOXB7, HPX, HS3ST1, HS6ST1, HSD17B14, HSD17B3, HSPA4L, HTATSF1, HTR1D, HUNK, HYAL2, HYDIN, HYI, ICA1, ID1, ID4, IDH1, IER2, IFI27, IFNLR1, IFRD1, IFT74, IFT81, IGF2BP3, IGFALS, IGSF21, IHH, IKBKE, IL10RA, IL11RA, IL15, IL15RA, IL18, IL1B, IL1R1, IL1RAP, IL1RAPL2, IL2RG, IL31, IL36R, IL4R, IL6, IL6ST, ILF3, ILK, INAFM1, INCENP, INPP1, INSIG1, INTS6, IQCK, IQGAP3, ISOC2, ISYNA1, ITGB1, ITPKC, ITPR2, JMJD6, JMJD7, JOSD1, JUP, KCNAB3, KCNB1, KCNE3, KCNH2, KCNJ16, KCNK5, KCNK7, KCNMA1, KCNQ3, KCNU1, KCTD1, KCTD14, KCTD16, KCTD8, KDM2B, KDM4A, KDM6B, KHDRBS2, KIAA0232, KIAA0319, KIAA1328, KIAA1958, KIF18B, KIF4A, KIFC3, KLC2, KLC3, KLF10, KLF15, KLF16, KLF3, KLF6, KLF9, KLHDC7A, KLHL3, KLHL41, KLHL5, KLKB1, KLRD1, KPTN, KRT10, KRT13, KRT222, KRT4, KRT40, KRT8, KRT80, KRT81, KRTDAP, L2HGDH, LAMA5, LAMB4, LAMP2, LAMTOR2, LAT2, LBH, LCAT, LDHAL6B, LDLR, LDOC1, LETMD1, LGALS2, LGALS3BP, LGALS9, LGMN, LGR4, LGR6, LHFPL2, LIF, LILRA1, LILRB4, LIMA1, LIMCH1, LIN7A, LITAF, LMNA, LMO2, LONRF1, LOXL4, LPAR5, LPCAT4, LRFN5, LRP1, LRRC31, LRRC36, LRRC66, LRRC7, LRRC70, LRRC8E, LRRIQ1, LRRK2, LRRTM2, LSMEM2, LTC4S, LYPD6, LYPD6B, LYSMD3, MACIR, MAD2L2, MAFF, MAFK, MAGEA8, MAGEH1, MALT1, MAML2, MAN1A1, MAP1LC3B, MAP1S, MAP2K3, MAP3K2, MAP3K4, MAPK10, MAPK4, MAPK8IP1, MAPK8IP2, MATCAP2, MBD2, MBD3, MBIP, MBOAT4, MC1R, MCL1, MCRIP1, MCUB, MDK, MDM2, MECOM, MECP2, MEGF6, MEIS2, MESP1, MESP2, MFRP, MGLL, MICALL1, MID1IP1, MIDN, MKI67, MLF1, MLLT1, MLXIPL, MMAA, MPG, MPP1, MPP3, MPP7, MPRIP, MRPL15, MRPL28, MSH6, MSI2, MTA3, MTFR2, MTHFD2, MTHFR, MTMR12, MTUS2, MUC12, MUC15, MUC2, MXD4, MXRA5, MYADM, MYBL2, MYH10, MYH3, MYO18A, MYO1B, MYO5A, MYOM2, NAB2, NACC2, NADK2, NAGPA, NAMPT, NAV1, NCAPH2, NCK2, NCS1, NDE1, NDEL1, NDFIP2, NDNF, NEDD4L, NEDD9, NEK10, NFATC3, NFE2L1, NFIL3, NFKBIA, NFKBIZ, NFX1, NHERF2, NICOL1, NISCH, NLGN2, NLRP3, NME1, NME2, NME5, NMU, NOC4L, NOL4L, NOSTRIN, NOTCH1, NOVA1, NPEPL1, NQO1, NR1H4, NR1I2, NR2E3, NR2F2, NR2F6, NR4A1, NR4A2, NR4A3, NRARP, NRCAM, NRG1, NRP1, NRP2, NT5DC2, NUCB2, NUDT14, NUDT8, NUP160, NUP98, NUSAP1, NXF1, NXNL2, OAS1, OASL, OCM, ODC1, ODF2, OLFM1, OLR1, ONECUT2, OPA3, OR51B5, OR5M11, OSBPL10, OSBPL7, OVGP1, P2RY1, PACRG, PADI2, PAH, PAK5, PAM, PARD6A, PARP3, PARVG, PAWR, PBOV1, PBX2, PCDH11Y, PCDHA3, PCDHA6, PCDHB5, PCDHB6, PCF11, PCGF5, PCK1, PCP4, PCSK6, PCYT2, PDE3A, PDE9A, PDGFC, PDGFD, PDIA4, PDK4, PDLIM4, PDLIM7, PDZK1, PEBP1, PECR, PEF1, PEG10, PER1, PER2, PEX11G, PFKFB3, PGBD4, PGM2L1, PGM5, PHACTR3, PHC1, PHETA1, PHF1, PHF13, PHLDA2, PHYHIPL, PI3, PIGA, PIGU, PIK3AP1, PIK3CD, PIM3, PIP5K1A, PIP5KL1, PITX1, PKD2, PKHD1, PKNOX1, PLA2G10, PLA2G1B, PLAC8, PLAUR, PLBD1, PLCE1, PLCL2, PLD1, PLD4, PLEKHA2, PLK3, PLSCR4, PLXDC2, PLXNA1, PLXNB2, PMAIP1, PMFBP1, PML, PNISR, PNLIP, PNLIPRP1, PNLIPRP2, PNMA1, POM121, POM121C, POMZP3, POU6F2, PPARG, PPFIA1, PPFIA2, PPIF, PPIG, PPIL4, PPM1D, PPP1R15A, PPP1R15B, PPP2R2B, PPP2R2D, PPP4R1, PPT1, PPTC7, PQBP1, PRC1, PRDM16, PRDM5, PREP, PRICKLE1, PRKAB1, PRKAR1B, PRKCE, PRKCH, PRKD1, PRPF38A, PRPS1L1, PRPSAP2, PRR13, PRR15, PRR15L, PRSS1, PRSS3, PRSS50, PSD3, PSMB5, PSPH, PSRC1, PTAFR, PTK6, PTP4A1, PTPN13, PTPN6, PTPRD, PTPRM, PTPRS, PTPRU, PTS, PTTG1, PURB, PWWP3B, PYCARD, PYCR1, PYGM, QKI, QSOX1, QTGAL, RAB11FIP3, RAB25, RAB37, RAB3IP, RABGEF1, RACGAP1, RAD51AP1, RAD54B, RAI1, RALGAPA1, RALGDS, RALYL, RAMP1, RAP1GAP, RAPGEF6, RARA, RARRES1, RARRES2, RASD1, RASSF7, RASSF8, RBBP8, RBM11, RBM39, RBMS2, RBP1, RBPMS, RCAN1, RCAN2, RCBTB2, RCE1, RDH11, RDX, REC8, REEP4, REG4, RELN, RELT, RERG, RETSAT, REXO2, RFX5, RGL1, RGPD5, RGS1, RGS17, RGS2, RGS3, RHEX, RHOB, RHOBTB1, RIC3, RIC8B, RIPK3, RIPK4, RIPOR2, RITA1, RLF, RNASE7, RND3, RNF11, RNF135, RNF138, RNF185, RNF212, RNF217, RNF32, RNH1, RNPEPL1, ROBO3, RPS6KA5, RPS6KB2, RRAGD, RRM2, RSPH4A, RTKN, RTN4, RTP4, RUNDC3B, RUSC2, RYBP, S100A5, SAP30BP, SATB1, SCARA3, SCD, SCD5, SCG5, SCGB1A1, SCGB2A1, SCGB3A1, SCLT1, SCML1, SDC3, SDIM1, SDR16C5, SEC11C, SEC16B, SEC22A, SELPLG, SEMA3B, SEMA3E, SEMA4A, SEMA4D, SEMA5A, SEMA6A, SENP6, SERAC1, SERPINA5, SERPINA6, SERPINB5, SERPINB8, SERTAD1, SESN2, SETBP1, SETD6, SF1, SF3A1, SF3A3, SFPQ, SFT2D2, SGCE, SGK1, SGMS1, SGMS2, SGPP1, SH3BGRL3, SH3KBP1, SH3TC2, SHARPIN, SHISA9, SHMT1, SIK1, SIK3, SIM1, SINHCAF, SIRPA, SIRPB1, SIVA1, SKA3, SKAP2, SKIL, SLC12A4, SLC12A6, SLC12A7, SLC12A8, SLC15A1, SLC16A11, SLC16A7, SLC17A4, SLC22A17, SLC22A5, SLC25A21, SLC25A25, SLC25A27, SLC25A29, SLC25A32, SLC25A33, SLC25A44, SLC26A6, SLC2A13, SLC2A2, SLC36A4, SLC38A11, SLC39A11, SLC39A14, SLC39A4, SLC3A2, SLC45A3, SLC4A11, SLC4A4, SLC66A2, SLC67A2, SLC6A14, SLC7A1, SLC7A4, SLC7A7, SLC9A2, SLC9A3, SLCO1B3, SLCO4C1, SMARCA2, SMC5, SMDT1, SMIM11, SMPD1, SMU1, SNAP25, SNN, SNPH, SNRK, SNRPN, SNURF, SOAT1, SOCS3, SOCS6, SORBS2, SOX6, SOX8, SP4, SPAG16, SPAG7, SPAG9, SPART, SPATA18, SPATA2L, SPATA45, SPC25, SPDYA, SPECC1, SPECC1L, SPEN, SPNS2, SPNS3, SPOCK2, SPP1, SPRR2A, SPRR3, SPSB3, SPTSSA, SRD5A1, SRD5A3, SREBF1, SRGAP1, SRGAP3, SRI, SRSF12, SRSF2, SRSF3, SRSF4, SS18, SSBP2, SSTR5, ST3GAL5, ST6GALNAC1, ST8SIA3, STAT4, STEAP1, STEAP3, STEAP4, STK17A, STK3, STK32B, STK40, STOM, STX1A, STX2, STX3, STXBP3, STXBP6, SUGCT, SULF2, SULT1C2, SULT1C4, SULT2B1, SUPT3H, SURF2, SUSD6, SYBU, SYCN, SYNE1, SYNGR1, SYT17, SYTL2, TAC1, TACC1, TACC3, TAF9B, TBC1D24, TBC1D32, TBX15, TC2N, TCAP, TCEA2, TCEAL2, TCEAL4, TCEAL6, TCF7L2, TDRP, TEAD1, TECR, TEF, TENT4A, TENT5A, TERF2IP, TES, TESC, TFAP2A, TFPI2, TGFB2, TGM1, THOC6, THRB, THSD4, TIGAR, TIGD3, TIMM10B, TIMP1, TINAGL1, TIPARP, TKT, TLCD5, TLE1, TLE2, TLR10, TMED7-TICAM2, TMEM107, TMEM131L, TMEM154, TMEM170B, TMEM201, TMEM212, TMEM25, TMEM63C, TMEM86B, TMEM88, TMEM8B, TMPRSS4, TMSB10, TMT1A, TNFRSF10D, TNFRSF12A, TNFRSF19, TNFSF4, TNNC1, TNNI2, TNS1, TNS2, TNS3, TOB1, TOB2, TOP2A, TOPORS, TOX, TP53BP2, TPBG, TPD52L1, TPPP3, TPX2, TRA2B, TRAF2, TRAM1L1, TREM1, TRIB1, TRIB2, TRIB3, TRIM2, TRIM22, TRMT9B, TRO, TRPV1, TRPV6, TSC22D3, TSKU, TSPAN12, TSPAN18, TSPAN4, TSPAN7, TSPYL2, TTC21B, TTC28, TTC33, TTC39C, TTLL10, TTLL12, TTLL7, TTN, TTR, TUB, TUBA4A, TUBB6, TULP4, TUSC3, TUT4, TXK, TXNIP, TXNRD1, U2AF1, UBC, UBE2C, UBE2D2, UBE2V2, UBQLN3, UCP2, UGT1A10, UGT1A5, UGT1A7, UGT2B11, UGT2B15, UNC13B, UNC13C, UNC5C, UPK3BL1, USP2, USP36, USP37, USP54, VANGL1, VAPA, VASN, VDAC1, VDR, VEGFA, VEPH1, VEZF1, VGLL1, VILL, VMP1, VPS18, VPS37B, VPS37D, VSTM2L, VTCN1, VTN, VWDE, WASF1, WASF3, WASHC3, WDR17, WDR6, WDR7, WFDC2, WFS1, WIPI1, WNK2, WNK3, WNT7B, WSB1, WTIP, WWC1, WWC2, WWTR1, XBP1, XK, YBX3, ZBTB10, ZBTB16, ZBTB17, ZBTB20, ZBTB21, ZBTB38, ZBTB44, ZBTB46, ZBTB8A, ZC3H12C, ZCCHC2, ZCCHC3, ZDHHC9, ZFAND5, ZFP36L2, ZFP82, ZFTA, ZIK1, ZKSCAN4, ZMAT1, ZNF124, ZNF133, ZNF135, ZNF136, ZNF154, ZNF189, ZNF208, ZNF26, ZNF331, ZNF337, ZNF385B, ZNF395, ZNF408, ZNF44, ZNF440, ZNF483, ZNF503, ZNF516, ZNF589, ZNF626, ZNF667, ZNF704, ZNF799, ZNF83, ZNF830, ZNF860, ZNG1B, ZNRF3, ZSCAN18, ZSCAN30, ZSWIM3, ZSWIM4, ZWINT
